Source: Rummagene, which extracts columns of genes from supplementary tables. Genes are given as human symbols even where the study used another organism, and not in the table's order.

Genes (33): AAAS, AHCTF1, GLE1, NDC1, NUP107, NUP133, NUP153, NUP155, NUP160, NUP188, NUP205, NUP210, NUP214, NUP35, NUP37, NUP42, NUP43, NUP50, NUP54, NUP58, NUP62, NUP85, NUP88, NUP93, NUP98, POM121, RAE1, RANBP2, RANGAP1, SEC13, SEH1L, TPR, UBE2I
Column: 41467_2020_18266_MOESM4_ESM.xlsx-MS_Nups_NPC-enriched-EnsGene; 41467_2020_18266_MOESM4_ESM.xlsx-MS_Nups_NPC-enriched-EnsName
Caption: of nucleoporins within assembled NPCs. We assayed localization of GLFG nucleoporin NUP98, Y-complex component NUP**1**  Supplementary Data 1

Genes (34): ATXN7, CETN2, CHTOP, DDX39A, DDX39B, ERH, KAT2B, MCM3AP, NCBP1, NCBP3, NXF1, NXT1, PCID2, POLDIP3, SARNP, SGF29, SRRT, SUPT20H, TADA2B, TADA3, TAF5L, TAF6L, TAF9, TAF9B, THOC1, THOC2, THOC3, THOC5, THOC6, THOC7, TPR, TRRAP, ZC3H11A, ZC3H18
Column: 41467_2020_18266_MOESM4_ESM.xlsx-MS_TREX2_NPC-enriched-EnsGene; 41467_2020_18266_MOESM4_ESM.xlsx-MS_TREX2_NPC-enriched-EnsName
Caption: of nucleoporins within assembled NPCs. We assayed localization of GLFG nucleoporin NUP98, Y-complex component NUP**1**  Supplementary Data 1

Genes (36): AAAS, AHCTF1, GLE1, NDC1, NUP107, NUP133, NUP153, NUP155, NUP160, NUP188, NUP205, NUP210, NUP214, NUP35, NUP37, NUP42, NUP43, NUP50, NUP54, NUP58, NUP62, NUP85, NUP88, NUP93, NUP98, NXF1, NXT1, NXT2, POM121, RAE1, RANBP2, RANGAP1, SEC13, SEH1L, TPR, UBE2I
Column: 41467_2020_18266_MOESM4_ESM.xlsx-MS_Nups_Total_cell_lysates-EnsGene; 41467_2020_18266_MOESM4_ESM.xlsx-MS_Nups_Total_cell_lysates-EnsName
Caption: of nucleoporins within assembled NPCs. We assayed localization of GLFG nucleoporin NUP98, Y-complex component NUP**1**  Supplementary Data 1

Genes (7): CETN2, CETN3, ENY2, MCM3AP, NXF1, PCID2, TPR
Column: 41467_2020_18266_MOESM4_ESM.xlsx-MS_TREX2_Total_lysates-EnsGene; 41467_2020_18266_MOESM4_ESM.xlsx-MS_TREX2_Total_lysates-EnsName
Caption: of nucleoporins within assembled NPCs. We assayed localization of GLFG nucleoporin NUP98, Y-complex component NUP**1**  Supplementary Data 1

Genes (159): ADO, AMER1, AP5B1, ARGLU1, ARRDC3, ATXN1L, BCL6, BDNF, BLOC1S4, BMP4, BORCS6, BTG2, C1orf74, C2orf69, C2orf72, CCDC71L, CCNL1, CCNO, CEBPA, CEBPB, CEBPD, CLDN23, CLDN4, CYB561D1, DDX28, DUSP7, EXOC8, FBXL14, FEM1A, FJX1, FOS, FOXC1, FOXD1, FRAT1, FRAT2, FUT1, FUT2, FUT4, FZD7, GEM, GNAI1, HASPIN, HBEGF, HILPDA, HOXA11, HOXA13, HPS6, HRH1, HSF4, IBA57, IER5, IER5L, INKA2, IRF2BP1, IRF2BP2, IRGQ, JRK, KBTBD6, KCNJ11, KCTD11, KIFC2, KLF16, KLF6, KLHL21, KLHL25, LCMT2, LENG8, LRFN4, LSM11, MARS2, MBLAC2, MED9, MIEF2, MOAP1, MOB3C, MOCS3, MOSMO, MYLIP, NANP, NCBP2AS2, NRARP, OTUD1, P2RY1, PDCD7, PELI1, PEX12, PHLDA1, PIM1, PKDCC, PLD6, PLPP6, PNRC2, PPP1R3B, PPP1R3D, PRELID3A, PYGO2, RAB33B, RASSF10, RHOB, RND3, RNF113A, RNF19A, RNF227, RSRP1, RTL10, RTL6, S1PR2, SAMD10, SCIN, SDHAF1, SEC31B, SGK1, SIAH1, SLC26A1, SLC2A1, SLC30A1, SOWAHC, SPATA2L, ST3GAL4, TBCC, TIGD2, TLNRD1, TOB1, TOB2, TRIM32, TRIM56, TSPYL4, TYW2, USP27X, WDCP, ZBTB26, ZBTB3, ZBTB5, ZCCHC3, ZFP14, ZFP36L2, ZFP62, ZFTA, ZKSCAN8, ZNF112, ZNF12, ZNF181, ZNF189, ZNF234, ZNF281, ZNF48, ZNF551, ZNF552, ZNF579, ZNF587B, ZNF589, ZNF696, ZNF749, ZNF784, ZNF785, ZNHIT2, ZSCAN22, ZSWIM1, ZXDB
Column: 41467_2020_18266_MOESM6_ESM.xlsx-Tpr_GO-terms-Unnamed_4
Caption: the nuclear pore and thereby to help to control gene expression during development and differentiation**3**  Supplementary Data 3

Genes (17): ARRDC3, BCL6, BMP4, CCNL1, FOS, GEM, GNAI1, HBEGF, KLF6, MYLIP, PELI1, PIM1, RND3, SCIN, SGK1, SLC2A1, ST3GAL4
Column: 41467_2020_18266_MOESM6_ESM.xlsx-Tpr_GO-terms-Unnamed_6
Caption: the nuclear pore and thereby to help to control gene expression during development and differentiation**3**  Supplementary Data 3

Genes (142): ADO, AMER1, AP5B1, ARGLU1, ATXN1L, BDNF, BLOC1S4, BORCS6, BTG2, C1orf74, C2orf69, C2orf72, CCDC71L, CCNO, CEBPA, CEBPB, CEBPD, CLDN23, CLDN4, CYB561D1, DDX28, DUSP7, EXOC8, FBXL14, FEM1A, FJX1, FOXC1, FOXD1, FRAT1, FRAT2, FUT1, FUT2, FUT4, FZD7, HASPIN, HILPDA, HOXA11, HOXA13, HPS6, HRH1, HSF4, IBA57, IER5, IER5L, INKA2, IRF2BP1, IRF2BP2, IRGQ, JRK, KBTBD6, KCNJ11, KCTD11, KIFC2, KLF16, KLHL21, KLHL25, LCMT2, LENG8, LRFN4, LSM11, MARS2, MBLAC2, MED9, MIEF2, MOAP1, MOB3C, MOCS3, MOSMO, NANP, NCBP2AS2, NRARP, OTUD1, P2RY1, PDCD7, PEX12, PHLDA1, PKDCC, PLD6, PLPP6, PNRC2, PPP1R3B, PPP1R3D, PRELID3A, PYGO2, RAB33B, RASSF10, RHOB, RNF113A, RNF19A, RNF227, RSRP1, RTL10, RTL6, S1PR2, SAMD10, SDHAF1, SEC31B, SIAH1, SLC26A1, SLC30A1, SOWAHC, SPATA2L, TBCC, TIGD2, TLNRD1, TOB1, TOB2, TRIM32, TRIM56, TSPYL4, TYW2, USP27X, WDCP, ZBTB26, ZBTB3, ZBTB5, ZCCHC3, ZFP14, ZFP36L2, ZFP62, ZFTA, ZKSCAN8, ZNF112, ZNF12, ZNF181, ZNF189, ZNF234, ZNF281, ZNF48, ZNF551, ZNF552, ZNF579, ZNF587B, ZNF589, ZNF696, ZNF749, ZNF784, ZNF785, ZNHIT2, ZSCAN22, ZSWIM1, ZXDB
Column: 41467_2020_18266_MOESM6_ESM.xlsx-Tpr_GO-terms-Unnamed_7
Caption: the nuclear pore and thereby to help to control gene expression during development and differentiation**3**  Supplementary Data 3

Genes (73): AHRR, AJUBA, ANKRD1, ANKRD11, ANKRD13C, BRD4, CABLES1, CDK6, CREBBP, CSK, EGFR, ELF3, EP300, FAT1, FRMD6, FZD7, GAN, GNAI1, GPRC5A, HCFC1, HIVEP1, HIVEP2, HS3ST3B1, ITPR1, KLHL9, LHX4, LIF, MAFG, MAP1S, MED13L, MIDN, MMP24, MTCL1, MYADM, NANOS1, NBPF1, NFE2L2, NHS, PIM1, PLAGL2, PLEC, PLPP6, PPFIBP2, PRMT2IP, PROSER2, PTPN23, RARG, RARRES2, RASSF1, RBMS2, RIPK1, RUNX1, SERTAD2, SIM2, SKI, SLC2A1, SLC30A1, SLC6A6, SLC7A5, SMAD7, SORL1, SPEN, SPIN4, TMEM131L, TNS3, TPPP, TYW2, VIPR1, YOD1, ZBTB26, ZNF367, ZNF503, ZNF703
Column: 41467_2020_18266_MOESM6_ESM.xlsx-Nup50_GO-terms-Unnamed_5
Caption: the nuclear pore and thereby to help to control gene expression during development and differentiation**3**  Supplementary Data 3

Genes (25): AHRR, ANKRD13C, ARHGEF3, BCL6, BDNF, EFNA1, EGR1, EREG, HEXIM1, HS3ST3B1, ID1, IL1RN, INKA2, KLF9, NANOS1, NFE2L2, PDP1, PIM1, PPFIBP2, PROSER2, RARRES2, RPS16, SMCR8, ZBTB26, ZSWIM1
Column: 41467_2020_18266_MOESM6_ESM.xlsx-Nup153_GO-terms-Unnamed_5
Caption: the nuclear pore and thereby to help to control gene expression during development and differentiation**3**  Supplementary Data 3

Genes (124): ABCG2, AHRR, AJUBA, ALDH3A1, AMOTL2, ANKRD1, AREG, ATF3, BCL2L2, BCL6, C3orf52, CCN1, CEMIP, COL16A1, COL4A2, COMMD3, CSK, CSKMT, CYSRT1, DDIT3, DDIT4, DLC1, DMRT2, DUSP6, EGLN2, EIF4A1, EME2, EREG, ERRFI1, F3, FGD2, FLRT3, FOS, FRS2, GADD45A, GAN, GNAI1, GPATCH11, GPCPD1, GRIN2B, HERPUD1, HES1, HOXB5, HS3ST3B1, ID2, IER3, IER5, IER5L, IFRD1, IL24, IL33, IRAK2, IRX5, JRK, JUN, KCNK5, KLF10, KLF6, KLF9, KLHL28, LHX4, LIF, LTO1, MAFF, MAFG, MMP24, MPZL3, MRNIP, MYLIP, NANOS1, NBPF1, NFE2L2, OSBPL7, OVOL1, PDP1, PDRG1, PDX1, PILRB, PIM1, PLAUR, PLD6, PMAIP1, PPFIBP2, PRAG1, PROSER2, PRR15, PRSS12, R3HCC1L, RAB26, RARRES2, RASSF1, RBMS2, RIPK4, RND3, RNF168, RORA, RPL36A, RSRP1, RTP3, SERHL2, SERTAD3, SH3BP4, SLC2A1, SLC7A11, SMAD7, SMG9, SNX32, SOX13, SPRY1, ST3GAL1, ST3GAL4, TFAP2A, TLE4, TNFRSF10D, TUFT1, VIPR1, YOD1, YRDC, ZBTB21, ZBTB34, ZC3H12C, ZNF367, ZNF805, ZNF830
Column: 41467_2020_18266_MOESM6_ESM.xlsx-RanGAP1_GO-terms-Unnamed_5
Caption: the nuclear pore and thereby to help to control gene expression during development and differentiation**3**  Supplementary Data 3

Genes (793): ABHD17B, ABL2, ACACB, ACP4, ACP7, ACTA1, ACVR2B, ADAMTS15, ADAMTS16, ADAT2, ADM, ADNP2, ADO, ADORA2B, ADPRM, ADRB1, AEN, AIRIM, AKIRIN1, ALDOC, ALKBH4, ALKBH7, AMER1, AMIGO1, ANKRD36, ANKRD50, ANO9, APOL2, AREG, ARFRP1, ARGLU1, ARHGEF10L, ARHGEF17, ARHGEF19, ARID5A, ARL4A, ARMCX6, ARRDC3, ARRDC4, ASPNAT, ATF4, ATXN1L, ATXN7, AUNIP, AVPI1, B3GALT5, B3GNT2, BACH1, BAHD1, BAK1, BAMBI, BBC3, BCDIN3D, BCL11A, BCL2L11, BDNF, BET1L, BLOC1S3, BLOC1S4, BORCS6, BRPF1, BTG1, BTG2, BTN2A1, BTN2A2, C10orf88, C1orf159, C1orf52, C1orf74, C21orf91, C2orf69, C2orf72, C3orf18, C3orf52, C6orf132, C6orf141, C8orf58, C9orf72, CACNB2, CBX2, CBX4, CBX8, CCDC117, CCDC137, CCDC71, CCDC71L, CCN1, CCNJ, CCNL1, CCNL2, CCNO, CDC37L1, CDC42EP2, CDCA4, CDCA5, CDK5R1, CDKN1A, CDKN2D, CDR2, CEBPA, CEBPD, CENPC, CEP162, CEP85L, CHAC1, CHAMP1, CHCHD6, CHST3, CISH, CITED2, CLASRP, CLBA1, CLCF1, CLDN23, CLDN4, CLK2, CNEP1R1, CNPPD1, CNTF, COA7, COIL, COL16A1, COQ10B, CPEB2, CPNE7, CSRNP2, CX3CL1, CYB561, CYB561D1, CYREN, CYTH1, CYTH3, DCLRE1B, DCUN1D2, DCUN1D3, DDI2, DDX28, DDX31, DDX39A, DENND2B, DIPK1B, DIPK2A, DIRAS2, DMRTA2, DNAJB2, DNAJB9, DNMBP, DOK1, DOK7, DOLPP1, DTX4, DUS3L, DUSP1, DUSP2, E2F2, E2F3, E2F6, E2F7, EFNA1, EFNA3, EFNA4, EFNB2, EGR1, EIF1AD, EIF1B, EIF4A2, ELF2, EME2, EMILIN1, ENC1, ENGASE, ENPP5, EPC1, EPHB3, EREG, ERF, ERRFI1, ETAA1, ETV3, EXOC8, F2RL1, FADD, FAM110A, FAM110C, FAM193A, FAM217B, FAM219A, FAM219B, FAM241B, FAM53C, FBXL12, FBXL18, FBXL8, FBXO30, FBXO34, FBXO38, FBXO41, FBXO46, FBXW10B, FBXW8, FCMR, FEM1B, FEM1C, FERMT3, FGD1, FKBPL, FNIP1, FOS, FOXA1, FOXA3, FOXC1, FOXD1, FOXJ2, FOXQ1, FRAT2, FUT1, FUT4, FZD5, FZD7, FZD8, GAB1, GABARAPL1, GAD1, GADD45B, GARRE1, GATD1, GFER, GFOD1, GFOD2, GGNBP2, GIGYF1, GINS3, GJB3, GMEB2, GON4L, GORAB, GOSR2, GPATCH1, GPR157, GPR37, GRHL3, GRPEL2, GTF3C4, GTPBP2, H4C9, HAUS3, HDHD3, HDIP1, HES1, HES6, HHEX, HIC2, HILPDA, HOXA1, HOXA11, HOXA13, HOXA6, HPS6, HRH1, HS3ST3B1, HSF2, HSF4, HYLS1, IBA57, ID1, IDUA, IER5, IER5L, IFFO2, IGSF9, IKZF2, IL22RA1, IL24, ING1, ING2, INKA2, INTS6L, IQCC, IRF2BP2, IRGQ, IRX3, IRX5, ISL2, ITGA9, ITPKC, ITPR1, JAM3, JMY, KBTBD2, KBTBD8, KCNE3, KCNK5, KCTD11, KCTD13, KCTD5, KIAA0040, KIAA0232, KIF18B, KIFC2, KLF11, KLF15, KLF3, KLF5, KLF9, KLHDC7A, KLHL17, KLHL21, KLHL25, KLHL28, KLHL42, KTI12, LDAF1, LFNG, LGALSL, LHX6, LIME1, LIN52, LOC102723996, LOC102724428, LPIN1, LPIN3, LPXN, LRATD2, LRRC14, LRRC20, LRRC8B, LSM11, LTB4R, LYG1, LYSMD1, LYSMD3, LYSMD4, MACIR, MAD2L1BP, MAFF, MAFG, MAFK, MAML1, MAP3K10, MARS2, MATCAP1, MBLAC2, MCL1, MCTP2, MED10, MED22, MED9, MEPCE, MID1IP1, MIDN, MIEF2, MIS12, MNT, MOAP1, MOB3C, MOCS3, MPP3, MRM1, MRPL49, MSL2, MSX2, MYADM, MYH3, NAA40, NAA80, NAB2, NABP1, NANP, NAT9, NCR3LG1, NDEL1, NDUFAF5, NEK11, NEU3, NFKBIZ, NFYA, NHLRC3, NICOL1, NIPAL1, NKRF, NKX3-1, NPDC1, NRARP, NRBF2, NRF1, NUDT14, NXT1, OBI1, ORC6, ORMDL3, OSGIN1, OSR2, OTUD1, OTUD7B, OTX1, P2RY1, PALB2, PAQR6, PAQR7, PARP16, PARS2, PAX9, PCED1A, PCSK9, PDCD7, PDE9A, PDGFA, PDIK1L, PDRG1, PDSS1, PEA15, PEX12, PGBD2, PGGHG, PHF13, PHF23, PHLDA1, PIGBOS1, PIM2, PIP4P1, PITX2, PKD1, PKDCC, PLAGL2, PLD6, PLEKHF1, PLEKHJ1, PLEKHO2, PLXNA3, PMAIP1, PNRC2, POLG2, PPCDC, PPP1R15B, PPP1R3B, PPP1R3D, PPRC1, PPTC7, PRELID3A, PRKAB2, PRKCE, PRKCQ, PRMT2IP, PRR15, PRX, PTBP2, PWWP2A, PWWP2B, PXDC1, PYGO2, R3HCC1L, RAB33B, RAD52, RAET1L, RAI1, RAPGEFL1, RASSF1, RASSF10, RASSF7, RBM43, RBM7, RDH14, REL, RELT, RESF1, RFXAP, RGMB, RHEBL1, RHOB, RHOV, RHPN1, RIPK4, RNF122, RNF139, RNF146, RNF168, RNF19A, RNF223, RNF227, RNF4, RNF43, RPP14, RPP38, RPUSD2, RSRP1, RTL10, RTL6, RTTN, RUNDC1, RUNX2, RYBP, S1PR2, SASS6, SDHAF1, SEC31A, SENP7, SEPTIN1, SERTAD1, SERTAD2, SERTAD3, SESN1, SGK1, SH3BP2, SHLD3, SHROOM1, SIAH1, SIAH2, SIRAL2, SLC19A2, SLC25A27, SLC25A28, SLC25A29, SLC25A37, SLC25A44, SLC26A1, SLC29A2, SLC2A1, SLC30A1, SLC52A3, SLC66A1, SLC9A3, SMCR8, SMG5, SMG9, SMIM13, SMIM47, SNAI1, SNRK, SNX11, SNX33, SOCS5, SOCS6, SOCS7, SOWAHC, SP5, SPATA2, SPATA2L, SPPL2B, SPRTN, SPRY2, SPSB1, SRPK3, SS18L1, STK35, STOML1, SUSD6, SYDE2, SYT12, SYT8, TAF1C, TAF5L, TBC1D2B, TBCC, TBCCD1, TCF25, TEF, TENT4A, TENT5A, TET3, TFAP2C, TGIF2, TICAM1, TIFA, TIGD1, TIGD3, TIMM10B, TLCD5, TM2D3, TMED6, TMEM101, TMEM107, TMEM160, TMEM167B, TMEM170A, TMEM177, TMEM184A, TMEM185A, TMEM186, TMEM41A, TMEM51, TMEM86A, TNFRSF12A, TNFSF15, TNFSF9, TOB1, TOB2, TOMM40L, TOPORS, TP53RK, TRIM13, TRIM27, TRIM32, TRIM35, TRIM65, TRIM68, TRMT44, TRMT61A, TRPV3, TSC22D2, TSC22D3, TSLIG2, TSTD2, TUBD1, TWNK, TXNL4B, TYW1B, UBALD1, UBN1, UBOX5, UBTD2, ULBP1, UNC119B, UPF2, UPF3B, UQCC4, URGCP, USP27X, VANGL2, VHL, VPS11, VPS37C, VPS8, WDCP, WDR20, WDR53, WDR5B, WDR89, WIPF2, WSB1, XKR8, XKRX, YJU2B, YOD1, YPEL2, YTHDF1, ZBED4, ZBED5, ZBED8L, ZBTB10, ZBTB24, ZBTB26, ZBTB3, ZBTB32, ZBTB34, ZBTB39, ZBTB43, ZBTB47, ZBTB5, ZBTB6, ZBTB7B, ZBTB8A, ZC3H12C, ZCCHC3, ZDHHC8, ZFP14, ZFP30, ZFP36L1, ZFP36L2, ZFP62, ZFP69, ZFTA, ZFYVE27, ZIC5, ZKSCAN2, ZKSCAN4, ZKSCAN8, ZMYM5, ZNF10, ZNF107, ZNF112, ZNF12, ZNF121, ZNF136, ZNF140, ZNF160, ZNF165, ZNF17, ZNF174, ZNF181, ZNF189, ZNF197, ZNF212, ZNF215, ZNF227, ZNF230, ZNF232, ZNF234, ZNF235, ZNF239, ZNF248, ZNF260, ZNF263, ZNF268, ZNF273, ZNF275, ZNF28, ZNF280C, ZNF281, ZNF283, ZNF316, ZNF319, ZNF320, ZNF322, ZNF324B, ZNF329, ZNF343, ZNF346, ZNF354A, ZNF367, ZNF397, ZNF398, ZNF416, ZNF417, ZNF420, ZNF44, ZNF440, ZNF443, ZNF445, ZNF468, ZNF48, ZNF485, ZNF500, ZNF503, ZNF507, ZNF517, ZNF518A, ZNF526, ZNF543, ZNF551, ZNF552, ZNF555, ZNF561, ZNF562, ZNF566, ZNF567, ZNF574, ZNF579, ZNF581, ZNF584, ZNF587, ZNF587B, ZNF589, ZNF592, ZNF597, ZNF607, ZNF619, ZNF620, ZNF624, ZNF644, ZNF655, ZNF668, ZNF670, ZNF672, ZNF680, ZNF684, ZNF689, ZNF691, ZNF696, ZNF697, ZNF699, ZNF70, ZNF700, ZNF710, ZNF717, ZNF724, ZNF740, ZNF747, ZNF749, ZNF764, ZNF765, ZNF766, ZNF77, ZNF776, ZNF783, ZNF784, ZNF786, ZNF791, ZNF799, ZNF800, ZNF805, ZNF814, ZNF84, ZNF845, ZNF875, ZNF92, ZSCAN12, ZSCAN21, ZSCAN22, ZSCAN26, ZSCAN9, ZSWIM3, ZXDA, ZXDB
Column: 41467_2020_18266_MOESM6_ESM.xlsx-NXF1_GO-terms-Unnamed_5
Caption: the nuclear pore and thereby to help to control gene expression during development and differentiation**3**  Supplementary Data 3

Genes (712): ABHD17B, ABL2, ACP7, ACVR2B, ADAMTS15, ADAT2, ADNP2, ADO, ADORA2B, ADRB1, AEN, AIRIM, AKIRIN1, ALKBH4, AMER1, AMIGO1, ANKRD50, ANO9, APOL2, AREG, ARFRP1, ARGLU1, ARHGEF17, ARHGEF19, ARID5A, ARL4A, ARMCX6, ARRDC4, ASPNAT, ATF4, ATXN1L, ATXN7, AUNIP, AVPI1, B3GALT5, B3GNT2, BACH1, BAHD1, BAK1, BAMBI, BBC3, BCDIN3D, BCL11A, BCL2L11, BDNF, BET1L, BLOC1S3, BLOC1S4, BORCS6, BRPF1, BTG1, BTG2, BTN2A1, BTN2A2, C10orf88, C1orf159, C1orf52, C1orf74, C21orf91, C2orf69, C2orf72, C3orf18, C3orf52, C6orf132, C6orf141, C8orf58, C9orf72, CBX2, CBX4, CBX8, CCDC117, CCDC137, CCDC71, CCDC71L, CCNJ, CCNL2, CCNO, CDC37L1, CDC42EP2, CDCA4, CDCA5, CDK5R1, CDKN1A, CDKN2D, CDR2, CEBPA, CEBPD, CENPC, CEP85L, CHAC1, CHAMP1, CHST3, CISH, CITED2, CLBA1, CLCF1, CLDN23, CLDN4, CNEP1R1, CNPPD1, COA7, COIL, COQ10B, CPEB2, CPNE7, CSRNP2, CX3CL1, CYB561, CYB561D1, CYREN, CYTH1, CYTH3, DCLRE1B, DCUN1D2, DCUN1D3, DDI2, DDX28, DIPK1B, DIPK2A, DIRAS2, DMRTA2, DNAJB2, DNAJB9, DNMBP, DOK1, DOK7, DOLPP1, DTX4, DUSP2, E2F2, E2F3, E2F6, E2F7, EFNA1, EFNA3, EFNA4, EFNB2, EIF1AD, EIF1B, ELF2, EME2, EMILIN1, ENC1, ENGASE, ENPP5, EPHB3, EREG, ERF, ERRFI1, ETAA1, ETV3, EXOC8, F2RL1, FADD, FAM110A, FAM110C, FAM217B, FAM219A, FAM219B, FAM241B, FAM53C, FBXL12, FBXL18, FBXL8, FBXO30, FBXO34, FBXO41, FBXO46, FEM1B, FEM1C, FGD1, FKBPL, FNIP1, FOXA1, FOXA3, FOXC1, FOXD1, FOXJ2, FOXQ1, FRAT2, FUT1, FUT4, FZD5, FZD7, FZD8, GAB1, GABARAPL1, GARRE1, GATD1, GFER, GFOD1, GFOD2, GGNBP2, GIGYF1, GINS3, GJB3, GMEB2, GOSR2, GPR157, GPR37, GRPEL2, GTF3C4, GTPBP2, H4C9, HAUS3, HDHD3, HDIP1, HES6, HHEX, HIC2, HILPDA, HOXA1, HOXA11, HOXA13, HPS6, HRH1, HS3ST3B1, HSF2, HSF4, HYLS1, IBA57, IDUA, IER5, IER5L, IFFO2, IGSF9, IKZF2, IL22RA1, ING1, ING2, INKA2, INTS6L, IQCC, IRF2BP2, IRGQ, IRX3, IRX5, ISL2, ITPKC, JMY, KBTBD2, KBTBD8, KCNE3, KCNK5, KCTD11, KCTD13, KCTD5, KIAA0040, KIAA0232, KIF18B, KIFC2, KLF11, KLF15, KLF3, KLF5, KLF9, KLHDC7A, KLHL17, KLHL21, KLHL25, KLHL28, KLHL42, KTI12, LDAF1, LFNG, LGALSL, LHX6, LIME1, LIN52, LOC102723996, LPIN1, LPIN3, LRATD2, LRRC14, LRRC20, LRRC8B, LSM11, LTB4R, LYSMD1, LYSMD3, LYSMD4, MACIR, MAD2L1BP, MAFF, MAFG, MAFK, MAML1, MAP3K10, MARS2, MATCAP1, MBLAC2, MCL1, MED10, MED22, MED9, MEPCE, MID1IP1, MIDN, MIEF2, MIS12, MNT, MOAP1, MOB3C, MOCS3, MPP3, MRM1, MRPL49, MSL2, MSX2, MYADM, NAA40, NAA80, NAB2, NABP1, NANP, NAT9, NCR3LG1, NDEL1, NEU3, NFYA, NHLRC3, NIPAL1, NKRF, NKX3-1, NPDC1, NRARP, NRBF2, NUDT14, NXT1, OBI1, ORC6, ORMDL3, OSGIN1, OSR2, OTUD1, OTUD7B, OTX1, P2RY1, PALB2, PAQR6, PAQR7, PARP16, PARS2, PAX9, PCED1A, PCSK9, PDCD7, PDGFA, PDIK1L, PDRG1, PEA15, PEX12, PGBD2, PGGHG, PHF13, PHF23, PHLDA1, PIGBOS1, PIM2, PIP4P1, PITX2, PKD1, PKDCC, PLAGL2, PLD6, PLEKHF1, PLEKHJ1, PLEKHO2, PLXNA3, PMAIP1, PNRC2, POLG2, PPCDC, PPP1R15B, PPP1R3B, PPP1R3D, PPRC1, PPTC7, PRELID3A, PRKAB2, PRMT2IP, PRR15, PRX, PWWP2A, PWWP2B, PXDC1, PYGO2, R3HCC1L, RAB33B, RAET1L, RAI1, RAPGEFL1, RASSF1, RASSF10, RASSF7, RBM43, RBM7, RDH14, REL, RELT, RESF1, RFXAP, RGMB, RHEBL1, RHOB, RHOV, RHPN1, RNF122, RNF139, RNF146, RNF168, RNF19A, RNF223, RNF227, RNF4, RNF43, RPP14, RPP38, RPUSD2, RSRP1, RTL10, RTL6, RUNDC1, RUNX2, RYBP, S1PR2, SASS6, SDHAF1, SEPTIN1, SERTAD1, SERTAD2, SERTAD3, SESN1, SH3BP2, SHLD3, SHROOM1, SIAH1, SIAH2, SIRAL2, SLC19A2, SLC25A27, SLC25A28, SLC25A29, SLC25A37, SLC25A44, SLC26A1, SLC29A2, SLC30A1, SLC52A3, SLC66A1, SLC9A3, SMCR8, SMG5, SMG9, SMIM13, SNAI1, SNRK, SNX11, SNX33, SOCS5, SOCS6, SOCS7, SOWAHC, SP5, SPATA2, SPATA2L, SPPL2B, SPRTN, SPRY2, SPSB1, SRPK3, SS18L1, STK35, STOML1, SUSD6, SYDE2, SYT12, SYT8, TAF1C, TAF5L, TBC1D2B, TBCC, TBCCD1, TEF, TENT4A, TENT5A, TET3, TFAP2C, TGIF2, TICAM1, TIFA, TIGD3, TIMM10B, TLCD5, TM2D3, TMEM101, TMEM167B, TMEM170A, TMEM177, TMEM184A, TMEM185A, TMEM186, TMEM41A, TMEM51, TMEM86A, TNFRSF12A, TNFSF15, TNFSF9, TOB1, TOB2, TOMM40L, TOPORS, TP53RK, TRIM13, TRIM27, TRIM32, TRIM35, TRIM65, TRIM68, TRMT61A, TRPV3, TSC22D2, TSC22D3, TSLIG2, TSTD2, TUBD1, TWNK, TXNL4B, UBALD1, UBN1, UBOX5, UBTD2, ULBP1, UNC119B, UPF2, UPF3B, UQCC4, URGCP, USP27X, VANGL2, VHL, VPS37C, WDCP, WDR20, WDR53, WDR5B, WDR89, WIPF2, WSB1, XKR8, XKRX, YOD1, YPEL2, YTHDF1, ZBED4, ZBED5, ZBED8L, ZBTB10, ZBTB24, ZBTB26, ZBTB3, ZBTB32, ZBTB34, ZBTB39, ZBTB43, ZBTB47, ZBTB5, ZBTB6, ZBTB7B, ZBTB8A, ZC3H12C, ZCCHC3, ZDHHC8, ZFP14, ZFP30, ZFP36L1, ZFP36L2, ZFP62, ZFP69, ZFTA, ZFYVE27, ZIC5, ZKSCAN2, ZKSCAN4, ZKSCAN8, ZMYM5, ZNF10, ZNF107, ZNF112, ZNF12, ZNF121, ZNF136, ZNF140, ZNF160, ZNF165, ZNF17, ZNF174, ZNF181, ZNF189, ZNF197, ZNF212, ZNF215, ZNF227, ZNF230, ZNF232, ZNF234, ZNF235, ZNF239, ZNF248, ZNF260, ZNF263, ZNF268, ZNF273, ZNF275, ZNF28, ZNF280C, ZNF281, ZNF283, ZNF316, ZNF319, ZNF320, ZNF322, ZNF324B, ZNF329, ZNF343, ZNF346, ZNF354A, ZNF367, ZNF397, ZNF398, ZNF416, ZNF417, ZNF420, ZNF44, ZNF440, ZNF443, ZNF445, ZNF468, ZNF48, ZNF485, ZNF500, ZNF503, ZNF507, ZNF517, ZNF518A, ZNF526, ZNF543, ZNF551, ZNF552, ZNF555, ZNF561, ZNF562, ZNF566, ZNF567, ZNF574, ZNF579, ZNF581, ZNF584, ZNF587, ZNF587B, ZNF589, ZNF592, ZNF597, ZNF607, ZNF619, ZNF620, ZNF624, ZNF644, ZNF655, ZNF668, ZNF670, ZNF672, ZNF680, ZNF684, ZNF689, ZNF691, ZNF696, ZNF697, ZNF699, ZNF70, ZNF700, ZNF710, ZNF717, ZNF724, ZNF740, ZNF747, ZNF749, ZNF764, ZNF765, ZNF766, ZNF77, ZNF776, ZNF783, ZNF784, ZNF786, ZNF791, ZNF799, ZNF800, ZNF805, ZNF814, ZNF84, ZNF845, ZNF875, ZNF92, ZSCAN12, ZSCAN21, ZSCAN22, ZSCAN26, ZSCAN9, ZSWIM3, ZXDA, ZXDB
Column: 41467_2020_18266_MOESM6_ESM.xlsx-NXF1_GO-terms-Unnamed_9
Caption: the nuclear pore and thereby to help to control gene expression during development and differentiation**3**  Supplementary Data 3

Paper: PMC7486939 (part 1 of 5)
